Source: Rummagene, which extracts columns of genes from supplementary tables. Genes are given as human symbols even where the study used another organism, and not in the table's order.

Genes (2412): A3GALT2, A4GALT, AADAC, ABCA1, ABCA10, ABCA12, ABCA6, ABCA7, ABCA8, ABCA9, ABCC2, ABCC9, ABCG1, ABHD12B, ABHD14A-ACY1, ABI3, ABI3BP, ABLIM1, ABLIM2, ABLIM3, ABTB2, ABTB3, ACE, ACER2, ACHE, ACKR3, ACKR4, ACO1, ACOT11, ACOX2, ACSL5, ACSS3, ACTA2, ACTB, ACTG1, ACTG2, ACTN1, ACTR3B, ADAM12, ADAM15, ADAM19, ADAM23, ADAMTS12, ADAMTS15, ADAMTS2, ADAMTS3, ADAMTS4, ADAMTS5, ADAMTS9, ADAMTSL1, ADAP1, ADAR, ADCY7, ADD2, ADGRA2, ADGRB1, ADGRE2, ADGRF1, ADGRF4, ADGRG1, ADGRG3, ADHFE1, ADIRF, ADM, ADM2, ADORA1, ADPRHL1, ADRA1B, ADRA1D, ADRA2A, ADRA2C, ADRB2, ADTRP, AFF2, AFF3, AFP, AGAP2, AGBL1, AGBL2, AGRN, AGTR1, AGXT, AHNAK2, AIF1L, AIM2, AIRE, AK5, AKAP5, AKAP6, AKNAD1, AKR1B1, AKR1B10, AKR1C1, AKR1C2, AKR1C3, ALDH1A2, ALDH1A3, ALDH1B1, ALDH1L2, ALDH3A1, ALDH3A2, ALDH4A1, ALOX15B, ALOX5AP, ALOXE3, ALPK2, ALPL, ALS2CL, ALX1, AMDHD1, AMIGO2, AMN1, AMPD3, AMPH, AMZ1, ANGPT1, ANGPT2, ANGPTL1, ANGPTL4, ANK1, ANKFN1, ANKRD1, ANKRD30B, ANKRD33B, ANKRD37, ANKRD44, ANKRD6, ANKRD63, ANKS1B, ANO1, ANO4, ANOS1, ANXA10, ANXA3, ANXA8L1, AOAH, AOX1, AP1G2, AP1S3, APBA2, APCDD1, APCDD1L, APLN, APLNR, APOBEC3D, APOBEC3G, APOBEC3H, APOD, APOL1, APOL2, APOL3, APOL4, APOL6, AQP1, AQP3, AQP5, AR, ARB2A, ARC, AREG, ARG1, ARGFX, ARHGAP27, ARHGAP30, ARHGAP9, ARHGDIB, ARHGEF17, ARHGEF37, ARK2C, ARL14, ARMC9, ARMH4, ARNT2, ARRB1, ARRDC2, ARSL, ART5, ASAP2, ASB5, ASB9, ASNS, ASPN, ASTL, ASTN1, ATF3, ATG16L1, ATG7, ATG9B, ATP1B1, ATP2A3, ATP2B2, ATP2B4, ATP6V0A4, ATP6V0D2, ATP6V1B1, ATP8A1, ATP8B3, ATP8B4, ATRNL1, ATXN7L1, AUH, AZGP1, B2M, B3GALT2, B3GALT4, B4GALNT2, B4GALNT3, B4GALNT4, B4GALT2, BACH2, BAIAP3, BATF2, BBLN, BCAN, BCAR3, BCAS1, BCAS4, BCL2A1, BDKRB1, BEND3, BEND5, BEST2, BEST3, BEX1, BFSP1, BGLAP, BGN, BHLHE41, BICC1, BICDL1, BIK, BIRC3, BLACAT1, BMAL1, BMP2, BMP3, BMP6, BMPR1B, BNC2, BRINP1, BRINP2, BST2, BTBD3, BTC, BTG2, BTN3A1, BTN3A2, BTN3A3, C10orf105, C11orf52, C11orf86, C11orf96, C12orf56, C16orf54, C16orf86, C16orf89, C17orf107, C19orf33, C19orf81, C1QTNF1, C1QTNF3, C1QTNF5, C1orf116, C1orf198, C1orf54, C2orf66, C3, C3orf70, C3orf80, C4orf33, C4orf36, C5AR2, C5orf46, C6orf15, C8orf34, CA2, CACNA1A, CACNA1H, CACNA1I, CACNG6, CACNG7, CACNG8, CADM1, CADM4, CALB1, CALB2, CALCRL, CALD1, CALML5, CALML6, CALY, CAMK4, CAMKK1, CAMSAP3, CAPN3, CAPN5, CAPS2, CARD10, CARD11, CARD16, CARD6, CARMIL1, CARMIL2, CARMIL3, CASP1, CASP10, CAVIN1, CAVIN2, CBFA2T3, CBR3, CBS, CBX2, CBX7, CCBE1, CCDC141, CCDC15, CCDC190, CCDC194, CCDC33, CCDC34, CCDC38, CCDC39, CCDC68, CCDC69, CCDC78, CCDC8, CCDC80, CCDC85A, CCDC88B, CCDC9B, CCK, CCKAR, CCL20, CCL24, CCL26, CCL5, CCNA1, CCNB3, CCNJL, CCNO, CCRL2, CD14, CD151, CD163L1, CD180, CD226, CD24, CD274, CD300LB, CD302, CD34, CD4, CD52, CD55, CD58, CD68, CD70, CD79A, CD79B, CD80, CD83, CD9, CD96, CD99L2, CDA, CDC42BPG, CDC42EP1, CDC42EP4, CDCA7, CDCP1, CDH23, CDH5, CDH6, CDHR3, CDHR4, CDK15, CDKN2B, CDS1, CEACAM1, CEACAM5, CEACAM6, CELF2, CELF5, CELSR1, CELSR2, CEMIP, CEP72, CERS1, CES1, CES2, CES3, CFAP20DC, CFAP298-TCP10L, CFAP299, CFAP418, CFAP53, CFAP54, CFAP57, CFAP70, CFAP97D2, CFB, CFD, CFH, CFHR1, CFLAR, CGN, CGNL1, CGREF1, CH25H, CHAC1, CHD9NB, CHEK2, CHI3L1, CHI3L2, CHL1, CHMP4C, CHMP5, CHN1, CHN2, CHRM2, CHRM3, CHRNA4, CHRNA5, CHRNA9, CHRNB1, CHSY3, CIMAP1B, CIMAP1D, CIMAP2, CIT, CITED4, CKB, CKLF-CMTM1, CKM, CKMT1A, CKMT1B, CLC, CLCA2, CLDN1, CLDN11, CLDN16, CLDN4, CLDN5, CLDN7, CLEC2B, CLEC2D, CLEC3B, CLEC4A, CLGN, CLIC2, CLIC5, CLIP3, CLMB, CLSTN2, CLTCL1, CLU, CMKLR1, CMPK2, CNFN, CNIH3, CNN1, CNN2, CNN3, CNTN3, CNTNAP1, CNTNAP2, COL10A1, COL11A1, COL12A1, COL13A1, COL15A1, COL16A1, COL17A1, COL1A1, COL1A2, COL21A1, COL22A1, COL23A1, COL25A1, COL27A1, COL3A1, COL4A1, COL4A2, COL4A3, COL4A4, COL4A6, COL5A1, COL5A2, COL5A3, COL8A1, COL8A2, COL9A3, COLGALT2, COMP, COPZ2, CORIN, CORO6, COX6B2, COXFA4L3, CPAMD8, CPE, CPEB4, CPED1, CPLX1, CPNE6, CPT1B, CPZ, CRABP2, CREG2, CRHBP, CRISPLD1, CRISPLD2, CRLF1, CRNN, CRYBA4, CRYBB1, CRYBB2, CRYBG1, CRYGS, CRYM, CSF1, CSF1R, CSF2, CSF2RB, CSGALNACT1, CSMD2, CSRP2, CST1, CST2, CST4, CST6, CSTB, CTHRC1, CTSB, CTSC, CTSK, CTSS, CTSV, CTTNBP2, CUBN, CXADR, CXCL1, CXCL10, CXCL11, CXCL14, CXCL2, CXCL3, CXCL6, CXCL8, CXCR4, CXorf51A, CXorf51B, CYB5B, CYB5R2, CYBA, CYFIP2, CYGB, CYP1A1, CYP24A1, CYP26B1, CYP27C1, CYP2S1, CYP3A5, CYP46A1, CYP4B1, CYP4F11, CYP4F12, CYP4F22, CYP4F3, CYSRT1, CYSTM1, CYTIP, CYTL1, DAAM2, DACT1, DACT3, DAPK1, DAW1, DCDC1, DCDC2C, DCHS1, DCLK2, DCN, DDAH1, DDI2, DDIT4L, DDO, DDR1, DDX60, DDX60L, DEFB103A, DEFB103B, DENND1C, DENND2B, DENND2D, DENND3, DEPP1, DGCR6, DGKA, DGKB, DGKG, DGLUCY, DHRS2, DHRS9, DHX58, DIO2, DIO3, DIRAS1, DIRAS3, DISP2, DKK1, DKK2, DLEC1, DLG3, DLK1, DLX3, DLX5, DLX6, DMBT1, DMD, DMKN, DNAAF19, DNAAF3, DNAH5, DNAI3, DNAJB4, DNAJC12, DNAJC15, DNAJC22, DNER, DNMT3B, DNTTIP1, DOCK10, DOCK3, DOCK4, DOCK9, DOK1, DOK5, DOK7, DPEP1, DPP4, DRAXIN, DRC11, DRC7, DSC2, DSE, DSEL, DSG2, DSG3, DTNA, DTX3L, DTX4, DUOX1, DUOX2, DUOXA1, DUS4L-BCAP29, DUSP1, DUSP14, DUSP15, DUSP19, DUSP4, DUSP5, DUSP6, DUXA, DYNC1I1, DYNLT5, EBF2, EBF4, ECE1, ECEL1, ECM1, ECM2, EDIL3, EDN1, EEF1A2, EEPD1, EFCAB6, EFEMP1, EFHD1, EFNA1, EFNA2, EFNB1, EFNB3, EFR3B, EFS, EGFL7, EHF, EIF2AK2, EIF4EBP1, ELAPOR1, ELAPOR2, ELN, EML2, EML6, EMP2, EMX2, ENAH, ENAM, ENC1, ENDOD1, ENDOU, ENKUR, ENPP1, ENTHD1, ENTREP1, EPCAM, EPGN, EPHA3, EPHA4, EPHB1, EPHB3, EPHX4, EPOR, EPPK1, EPS8L1, EPSTI1, ERAP2, EREG, ERFE, ERMP1, ERVV-2, ESM1, ESPN, ESYT3, ETNK2, ETV1, ETV4, ETV7, EVL, EXPH5, EXTL1, EYA2, F11R, F2R, F2RL1, F3, FA2H, FABP3, FADS2, FADS3, FAIM2, FAM107A, FAM107B, FAM110B, FAM131A, FAM131B, FAM13C, FAM153A, FAM167A, FAM167B, FAM171A2, FAM171B, FAM180A, FAM180B, FAM186B, FAM20C, FAM24B, FAM3C, FAM43A, FAM43B, FAM47E, FAM89A, FAP, FASN, FAT2, FAT4, FBLIM1, FBLL1, FBLN1, FBLN2, FBLN5, FBP1, FBXO2, FBXO27, FBXO32, FBXO39, FBXO6, FCGR2A, FCHO1, FCRL3, FCRLA, FCRLB, FDXR, FER1L6, FERMT1, FERMT3, FETUB, FGD4, FGD6, FGF1, FGF14, FGF16, FGF5, FGF7, FGFBP1, FGFBP2, FGFR2, FGL2, FGR, FHL1, FIGNL2, FILIP1, FILIP1L, FKBP1B, FKBP5, FLG, FLNA, FLOT1, FLRT2, FLT1, FLVCR2, FMNL2, FMO3, FN1, FNDC1, FOLR1, FOLR3, FOSB, FOSL1, FOXC1, FOXI2, FOXI3, FOXN3, FRK, FRMD1, FRMD3, FRMD4B, FRMD7, FRMPD3, FRMPD4, FRRS1L, FRY, FST, FSTL1, FUT1, FUT2, FUT8, FXYD3, FZD2, FZD3, GAB2, GABBR2, GABRB2, GABRB3, GABRD, GAD1, GAL, GAL3ST4, GALNT12, GALNT14, GALNT5, GALNT6, GALNT7, GAP43, GAS1, GAS6, GAS7, GASK1B, GAST, GATA2, GBP1, GBP2, GBP3, GBP4, GBP5, GCA, GCAT, GCH1, GCKR, GCNT1, GCNT3, GCOM1, GDA, GDPD1, GDPD2, GEM, GET1-SH3BGR, GFPT2, GFRA1, GGT5, GHR, GIMAP6, GIPC2, GIPR, GJB1, GJB2, GJB3, GJB4, GJB5, GLB1L2, GLDC, GLIPR2, GLIS1, GMDS, GMPR, GNAI1, GNG11, GNG7, GNGT2, GOLGA7B, GPAM, GPAT3, GPC1, GPC4, GPC6, GPER1, GPLD1, GPNMB, GPR176, GPR183, GPR37L1, GPR39, GPR84, GPR87, GPRC5A, GPRC5B, GPRC5C, GPRC5D, GPX2, GPX3, GRB10, GRB14, GRB7, GREB1, GREB1L, GREM1, GREM2, GRHL1, GRHL3, GRIA1, GRIA3, GRIN1, GRIP2, GRK1, GRK5, GRM2, GSN, GUCY1B1, GUCY2F, GULP1, GXYLT2, GYG2, H1-2, H2AC11, H2AC13, H2AC18, H2AC19, H2AC25, H2AC6, H2BC11, H2BC12, H2BC15, H2BC21, H2BC26, H2BC4, H2BC5, H2BC6, H2BC8, H3C10, H3C6, H4C14, H4C15, H4C5, H4C8, HACD4, HAP1, HAS2, HAUS3, HAVCR2, HBA1, HBA2, HBEGF, HCN2, HDAC9, HECW2, HELZ2, HEPHL1, HERC4, HERC5, HERC6, HES2, HES4, HHAT, HIF1A, HIP1, HLA-A, HLA-B, HLA-C, HLA-E, HLA-F, HLX, HMCN1, HMCN2, HMGA1, HMGCS1, HMGN5, HNF4A, HOPX, HOXB8, HOXC4, HP, HPSE, HRH1, HS3ST3B1, HSD11B1, HSD17B6, HSD3B7, HSF2BP, HSH2D, HSPA4L, HSPA6, HSPB1, HSPB2, HSPB6, HSPB7, HTRA1, HTRA3, HUNK, HYAL1, IBSP, ICA1, ICAM1, ICAM2, ICAM5, ICOSLG, ID1, ID2, IDO1, IER3, IFI27, IFI35, IFI44, IFI44L, IFI6, IFIH1, IFIT1, IFIT1B, IFIT2, IFIT3, IFIT5, IFITM1, IFITM10, IFITM3, IGDCC4, IGF2, IGFBP1, IGFBP2, IGFBP5, IGFBP6, IGFBPL1, IGFL1, IGFL2, IGFN1, IGSF10, IGSF3, IGSF9, IGSF9B, IL11RA, IL12A, IL13RA2, IL15RA, IL16, IL17RD, IL17RE, IL17REL, IL18, IL19, IL1A, IL1B, IL1RAP, IL20RB, IL21R, IL22RA1, IL23A, IL24, IL26, IL2RB, IL2RG, IL31RA, IL32, IL33, IL33R, IL36B, IL36RN, IL37, IL4I1, IL6, IL6R, IL7, IL7R, ILDR1, ILDR2, INA, INHBE, INMT, INPP5D, INSC, INSIG1, INSM1, INSYN1, INTS6L, IRAG1, IRAK2, IRF6, IRF7, IRF9, IRX2, IRX3, IRX5, ISG15, ISG20, ISLR2, ISYNA1, ITGA11, ITGA2, ITGA6, ITGA9, ITGAM, ITGAX, ITGB3, ITGB4, ITGB7, ITGB8, ITGBL1, ITIH2, ITPK1, ITPKA, ITPR3, IVL, JADE2, JAG1, JAKMIP3, JAM2, JCHAIN, JPH4, JUP, KAZALD1, KBTBD11, KBTBD8, KCNA7, KCND3, KCNE3, KCNE4, KCNG1, KCNH1, KCNH3, KCNIP3, KCNJ12, KCNJ15, KCNJ18, KCNJ8, KCNK1, KCNK2, KCNN3, KCNN4, KCNQ5, KCNT2, KCTD15, KCTD16, KCTD20, KIAA0040, KIAA0319, KIAA0753, KIAA1671, KIAA1755, KIF17, KIF1A, KIF26A, KIF26B, KISS1, KISS1R, KLF11, KLF12, KLF2, KLF3, KLF8, KLHDC7B, KLHDC9, KLHL4, KLK1, KLK10, KLK11, KLK12, KLK13, KLK14, KLK5, KLK7, KRT13, KRT14, KRT15, KRT16, KRT17, KRT19, KRT4, KRT6A, KRT6B, KRT6C, KRT81, KRT86, KRT9, KRTAP1-1, KRTAP1-5, KRTAP13-2, KRTAP21-2, KSR1, KYNU, L1CAM, LAMA4, LAMA5, LAMB3, LAMC2, LAP3, LARGE1, LAT, LCK, LCN2, LCNL1, LCP1, LCTL, LDB3, LDHD, LDLRAD4, LEMD1, LFNG, LGALS1, LGALS3BP, LGALS9, LGI3, LGI4, LGR4, LGR6, LIM2, LIN7A, LINGO1, LIPC, LLGL2, LMCD1, LMO2, LMO7, LMOD1, LONRF3, LOX, LOXL1, LOXL2, LOXL3, LOXL4, LPAR3, LPCAT3, LPCAT4, LRFN1, LRIG3, LRP2BP, LRRC17, LRRC20, LRRC34, LRRC38, LRRC75B, LRRC8D, LRRK2, LRRN1, LRRN3, LSAMP, LSP1, LTBP2, LTBP3, LTF, LTK, LUM, LVRN, LY6D, LY6E, LY6S, LYNX1, LYNX1-SLURP2, LYPD2, LYPD3, LYPD6, LYPD6B, LYPD8, LYZ, LZTS1, MAB21L4, MAF, MAFA, MAFF, MAFK, MAGED4, MAGED4B, MAL, MAL2, MALL, MAMDC2, MAMLD1, MAN1A1, MANEAL, MANSC1, MAOB, MAP2K6, MAP3K21, MAP3K8, MAP3K9, MAP6, MAP6D1, MAPK10, MAPK11, MAPK13, MAPK15, MAPKAPK3, MARCHF3, MARCHF4, MARK1, MARVELD3, MAS1, MASP1, MAST4, MATK, MATN4, MCAM, MCF2L2, MCHR1, MCRIP1, MDFI, MDK, MDM2, MECOM, MEDAG, MEGF6, MEIOSIN, MELTF, MEOX2, MEST, METTL27, MEX3A, MFAP4, MFAP5, MFNG, MFSD11, MFSD2B, MFSD6, MGAM, MGARP, MGAT3, MGP, MICB, MILR1, MINAR1, MISP, MKX, MLKL, MLLT11, MME, MMP1, MMP10, MMP12, MMP24, MMP28, MMP3, MMRN2, MOK, MOV10, MOXD1, MPP7, MPZ, MRGPRE, MRPL53, MRPS6, MSC, MSLN, MST1R, MT1A, MT1G, MT1M, MT4, MTARC1, MTMR11, MTSS2, MTUS1, MUC12, MUC13, MUC16, MUC19, MUC3A, MUC4, MUC5AC, MVD, MX1, MX2, MXRA5, MXRA7, MXRA8, MYBPH, MYCT1, MYD88, MYEOV, MYH14, MYH15, MYH16, MYL2, MYL9, MYLIP, MYLK, MYO10, MYO15B, MYO18A, MYO18B, MYO1D, MYO1F, MYO1G, MYO5B, MYO5C, MYO7A, MYO7B, MYOM3, MYOT, MYPN, MYRF, MYZAP, NAALADL2, NACAD, NALCN, NALF2, NAMPT, NAP1L2, NBEAL2, NCALD, NCAM2, NCAN, NCEH1, NCF2, NCKAP5, NCOA7, NDN, NDNF, NDP, NDRG1, NDST1, NEBL, NECAB2, NECTIN4, NEDD4L, NEFL, NEK6, NEO1, NES, NET1, NETO1, NFASC, NFATC2, NFATC4, NFE2L3, NFKB2, NFKBIA, NGEF, NGFR, NICN1, NIPAL3, NKD1, NKD2, NLN, NLRC5, NLRP13, NLRP2, NMB, NME4, NME5, NMI, NMNAT2, NMNAT3, NNMT, NOS3, NOSTRIN, NPAS3, NPAS4, NPC2, NPFFR1, NPHP1, NPIPA3, NPPC, NPR3, NPS, NPSR1, NPTX1, NPW, NR1D1, NR4A2, NR5A2, NRARP, NRCAM, NREP, NRIP3, NRK, NSG1, NT5DC2, NT5E, NTN4, NTNG1, NTRK2, NTSR1, NUDT14, NUPR1, NXN, NXPE2, NXPH3, NYAP1, OAF, OAS1, OAS2, OAS3, OASL, OCIAD2, ODAPH, ODC1, OLAH, OLFM1, OLFM2, OLFML2B, OLFML3, OMD, OPTC, OR10AC1, OSBP2, OSBPL3, OSBPL6, OSCAR, OSTN, OTOF, OVOL1, P2RX5, P2RX6, P2RX7, P2RY11, P2RY2, P2RY8, P3H3, P3H4, P4HA3, PABPC4L, PADI1, PAG1, PAK6, PALD1, PALLD, PALM, PAMR1, PAPLN, PAQR5, PARD6B, PARP10, PARP12, PARP14, PARP15, PARP4, PARP9, PARVA, PATL2, PC, PCDH1, PCDH12, PCDH18, PCDH19, PCDHB5, PCDHGA2, PCDHGA3, PCDHGA4, PCDHGA7, PCDHGB4, PCDHGB7, PCDHGC5, PCK1, PCK2, PCLO, PCOLCE, PCOLCE2, PCP4, PDCD1LG2, PDE2A, PDE4C, PDE4D, PDGFB, PDGFRA, PDGFRB, PDK4, PDLIM3, PDLIM7, PDPN, PDZD4, PDZD7, PDZK1IP1, PDZRN3, PECAM1, PEDS1-UBE2V1, PEG10, PELI2, PENK, PERP, PGA3, PGA4, PGA5, PGLYRP2, PHEX, PHF11, PHF7, PHGDH, PHLDA1, PHLDB2, PHOSPHO1, PHYHIP, PI16, PI3, PIANP, PID1, PIEZO2, PIK3AP1, PIK3C2B, PIK3R6, PINLYP, PIR, PITPNM3, PITX2, PIWIL4, PKD1L2, PKDCC, PKIB, PKNOX2, PKP1, PKP3, PLA1A, PLA2G4A, PLA2G4C, PLA2G5, PLA2R1, PLAAT2, PLAAT4, PLAC9, PLAT, PLAU, PLBD1, PLCB2, PLCXD2, PLD1, PLD5, PLEK2, PLEKHA7, PLEKHB1, PLEKHG1, PLEKHG2, PLEKHG3, PLEKHG4, PLEKHG5, PLEKHN1, PLEKHO1, PLPP1, PLPP4, PLS1, PLSCR1, PLXDC2, PLXNA2, PLXNA4, PLXNC1, PMAIP1, PMEL, PMEPA1, PMF1-BGLAP, PMP22, PNMA2, PNP, PNPT1, PODNL1, PODXL, PORCN, POSTN, POU2F2, POU2F3, POU3F3, POU6F1, PPARGC1B, PPDPF, PPFIA2, PPL, PPM1J, PPM1K, PPM1N, PPP1R14A, PPP1R1C, PPP1R3C, PPP1R3G, PPP2R2C, PPT2, PRB1, PRB2, PRB4, PRDM16, PRDM8, PRELP, PRICKLE1, PRKD1, PRKG1, PRLR, PRND, PROCR, PRODH, PROS1, PROSER2, PRPS1, PRR15, PRR16, PRR29, PRR33, PRRG2, PRRG4, PRRT4, PRRX2, PRSS12, PRSS22, PRSS23, PRSS3, PRSS37, PRSS38, PRSS53, PRUNE2, PSAPL1, PSAT1, PSD2, PSD3, PSG5, PSMB8, PSMB9, PSME1, PSORS1C1, PSTPIP2, PTCHD4, PTGDS, PTGER1, PTGES3L-AARSD1, PTGFR, PTGIS, PTGS1, PTGS2, PTHLH, PTK2, PTK2B, PTK7, PTN, PTPN22, PTPRH, PTPRJ, PTPRN, PTPRQ, PTPRR, PTPRZ1, PTX3, PXDC1, PXDN, PXDNL, PXK, PXMP2, PYCR1, PYGB, RAB20, RAB27B, RAB37, RAB38, RAB39B, RAB3IL1, RAC3, RADX, RAET1E, RAET1L, RAG1, RAMP1, RAPGEF3, RARB, RASA4, RASA4B, RASD1, RASGEF1A, RASGRP3, RASIP1, RASL10B, RASL11A, RASSF5, RASSF9, RAVER2, RBFOX3, RBM47, RBPMS2, RCN1, RCN3, RDH5, REC8, RECK, RELB, REM1, RENBP, RERG, RFLNA, RFLNB, RFTN1, RGCC, RGL3, RGMA, RGS16, RGS9, RHBDF2, RHBDL2, RHD, RHOB, RHOBTB1, RHOBTB3, RHOF, RHOJ, RHOU, RHPN1, RIGI, RIMBP3C, RIMS1, RIPK4, RIPOR2, RNASE1, RND1, RND2, RNF128, RNF144B, RNF150, RNF182, RNF208, RNF213, ROBO3, ROBO4, ROS1, RP1, RPL7A, RPS18, RPS6KA1, RPS6KA5, RPS6KL1, RPSA2, RPTN, RRAD, RRAGD, RRAS2, RRM2B, RSAD2, RTL8C, RTL9, RTN4RL1, RTP3, RTP4, RUNX1T1, RUNX3, RYR1, RYR2, S100A10, S100A2, S100A3, S100A4, S100A5, S100P, S1PR1, SACK1A, SACK1B, SALL1, SALL2, SAMD11, SAMD14, SAMD9, SAMD9L, SAMHD1, SASH1, SAT1, SBK2, SBK3, SBSN, SCARA5, SCARF2, SCEL, SCG5, SCGB2B2, SCHIP1, SCIN, SCN1B, SCN2A, SCN3B, SCN4A, SCN7A, SCNN1B, SCRG1, SCRT1, SCUBE1, SCUBE2, SCX, SDC1, SDC2, SDC3, SEC16B, SECTM1, SEL1L3, SELENBP1, SEMA3A, SEMA3B, SEMA3F, SEMA4B, SEMA6A, SEMA6B, SEMA6D, SEPTIN11, SEPTIN3, SEPTIN4, SEPTIN5, SERPINA1, SERPINA3, SERPINA9, SERPINB10, SERPINB2, SERPINB4, SERPINB5, SERPINB7, SERPIND1, SERPINH1, SERTAD4, SEZ6L2, SFMBT2, SFN, SFR1, SFRP2, SFTPB, SFTPD, SGCD, SH3BGR, SH3BP1, SH3PXD2A, SH3RF2, SH3TC1, SH3TC2, SHANK1, SHB, SHC2, SHC3, SHC4, SHFL, SHISA9, SHISAL1, SHOX, SHOX2, SHROOM2, SIGIRR, SIK1, SIRPA, SIRPB1, SLAMF7, SLAMF9, SLC10A6, SLC12A1, SLC12A8, SLC15A3, SLC16A2, SLC16A4, SLC16A9, SLC17A7, SLC1A1, SLC1A2, SLC1A3, SLC1A4, SLC1A5, SLC22A14, SLC22A17, SLC22A23, SLC22A3, SLC24A2, SLC26A7, SLC26A9, SLC27A1, SLC27A2, SLC2A4RG, SLC2A5, SLC30A10, SLC31A2, SLC35E4, SLC35G2, SLC37A1, SLC37A2, SLC38A5, SLC38A8, SLC39A8, SLC43A1, SLC47A1, SLC47A2, SLC48A1, SLC4A11, SLC4A3, SLC52A3, SLC5A10, SLC5A12, SLC5A3, SLC68A1, SLC6A12, SLC6A15, SLC6A16, SLC6A3, SLC6A4, SLC6A6, SLC7A11, SLC7A14, SLC7A2, SLC8A2, SLC8B1, SLC9B1, SLCO1B3, SLCO2B1, SLCO4A1, SLCO4C1, SLIT2, SLIT3, SLITRK6, SLPI, SLURP1, SLURP2, SMAD6, SMARCD3, SMIM24, SMIM43, SMO, SMOC1, SMOC2, SMOX, SMPD3, SMTNL1, SMYD3, SNAI2, SNAI3, SNAP25, SNCG, SNN, SNRNP25, SNTB1, SNURF, SNX21, SNX25, SOD2, SOD3, SORBS1, SORBS2, SORCS2, SORL1, SOST, SOX11, SOX4, SOX6, SOX8, SP100, SP110, SPAG1, SPANXA1, SPANXA2, SPANXB1, SPARC, SPATA6L, SPECC1, SPEG, SPHKAP, SPINK1, SPINT2, SPIRE2, SPMAP2, SPMIP5, SPNS2, SPOCD1, SPON1, SPON2, SPP1, SPR, SPRR2A, SPRR2D, SPRR2E, SPRR3, SPRY2, SPRY4, SPTB, SPTBN5, SPX, SRGAP3, SRPK3, SRRM3, SSC4D, SSC5D, SSPN, SSTR1, SSUH2, ST14, ST6GAL1, ST6GAL2, ST6GALNAC2, ST8SIA1, ST8SIA6, STAC, STAP2, STAT1, STAT4, STC1, STEAP3, STK32A, STK32B, STMN2, STN1, STOM, STON1-GTF2A1L, STRA6, STX11, STX1B, STXBP2, STYK1, SUGCT, SULF1, SULF2, SULT1A1, SULT1A3, SULT1A4, SULT1B1, SULT1C2, SUPT3H, SUSD4, SVEP1, SVIL, SVIP, SYN1, SYN3, SYNC, SYNGR2, SYNPO2, SYT1, SYT12, SYT16, SYT5, SYT7, SYTL2, SYTL3, TAC3, TACSTD2, TAF11L11, TAF11L12, TAFA5, TAGLN, TAGLN3, TAP1, TAP2, TBC1D19, TBC1D3D, TBC1D3E, TBC1D3G, TBC1D8, TBX18, TBX19, TBX3, TCEAL7, TCF7L1, TCHH, TCN2, TDRD7, TDRD9, TDRKH, TEC, TECTA, TECTB, TEK, TENM2, TENM3, TESMIN, TET1, TEX9, TFCP2L1, TFPI, TFPI2, TGFA, TGFB1I1, TGFBI, TGFBR1, TGFBR3, TGIF2, TGM1, TGM2, TGM3, TGM5, THBD, THBS1, THBS2, THBS3, THEMIS2, THY1, TIAM1, TIE1, TIMP1, TIMP2, TIMP4, TINAGL1, TLCD3A, TLE2, TLL1, TLL2, TLR1, TLR10, TLR3, TLR4, TLR6, TM4SF1, TM4SF18, TM4SF19, TM4SF20, TM7SF2, TMBIM1, TMC1, TMC5, TMC6, TMC7, TMC8, TMCC3, TMEM100, TMEM102, TMEM119, TMEM130, TMEM132A, TMEM132B, TMEM140, TMEM158, TMEM171, TMEM190, TMEM217, TMEM239, TMEM244, TMEM26, TMEM51, TMEM59L, TMEM62, TMEM8B, TMEM98, TMIGD3, TMOD1, TMPRSS4, TMPRSS9, TMSB15A, TMT1A, TMTC1, TNC, TNFAIP2, TNFAIP3, TNFRSF10A, TNFRSF10B, TNFRSF10C, TNFRSF10D, TNFRSF11A, TNFRSF13C, TNFRSF19, TNFRSF1B, TNFRSF21, TNFRSF8, TNFRSF9, TNFSF10, TNFSF13, TNFSF13B, TNFSF18, TNFSF9, TNIK, TNNC1, TNNI3, TNNT1, TNS4, TNXB, TOX, TP53I11, TP63, TP73, TPD52, TPK1, TPM1, TPM2, TPM4, TPPP, TPPP3, TPRG1, TRABD2A, TRAF5, TRANK1, TREX1, TREX2, TRH, TRIB3, TRIM14, TRIM17, TRIM21, TRIM22, TRIM25, TRIM29, TRIM34, TRIM38, TRIM47, TRIM5, TRIM54, TRIM58, TRIM69, TRIM7, TRIML2, TRMT9B, TRNP1, TRPC6, TRPC7, TRPV3, TRPV4, TSC22D3, TSPAN1, TSPAN10, TSPAN11, TSPAN13, TSPAN15, TSPAN18, TSPAN2, TSPAN32, TSPOAP1, TTC22, TTC9, TTYH3, TUBA4A, TUBB3, TUBB4A, TWIST1, TWIST2, TXLNB, TXNIP, TYMP, UAP1L1, UBA7, UBAP1L, UBE2L6, UCP2, UHRF2, UNC13A, UNC5C, UPK1B, UPK3B, USH1C, USP18, USP29, USP53, USP54, VAMP8, VASH2, VCAM1, VDR, VEGFC, VEPH1, VGF, VGLL3, VIPR1, VIPR2, VKORC1, VRK2, VSIG10L, VSIG2, VSIG8, VWA1, VWCE, VWF, WFDC1, WFDC3, WFDC5, WFIKKN2, WNT16, WNT2, WNT5B, WNT7A, WNT9A, XAF1, XDH, XIRP1, XRCC4, ZBED2, ZBTB16, ZBTB32, ZBTB46, ZBTB7C, ZC2HC1C, ZC3H11D, ZC3H12A, ZC3H12C, ZCCHC2, ZDHHC11, ZDHHC11B, ZFHX4, ZFP42, ZFP92, ZMAT1, ZNF114, ZNF121, ZNF185, ZNF233, ZNF267, ZNF274, ZNF280A, ZNF281, ZNF385A, ZNF396, ZNF467, ZNF469, ZNF618, ZNF620, ZNF699, ZNF703, ZNF704, ZNF711, ZNF728, ZNFX1, ZPLD1, ZSCAN16, ZYX
Column: 13287_2026_5193_MOESM2_ESM.xlsx-prMSCs_vs_P10_MSCs-Symbol

Paper: PMC13689244 (part 3 of 3)
